Paper: PMC7262662
Source: Rummagene, which extracts columns of genes from supplementary tables. Genes are given as human symbols even where the study used another organism, and not in the table's order.

Column: BMRI2020-3012198.nxml--Cytokine_chemokine
Genes (5): CCL2, TNF, IL6, CCL5, CALCA
